Paper: PMC3095578
Gene lists read by software from the paper's tables and supplementary files (Rummagene). Names were converted to human gene symbols, whatever the organism studied; row order is not kept.

Column: 1471-2474-12-86.nxml--Gene_Symbol
Caption: global pathway analysis, we specifically investigated the regulation of kinases in diseased tendons (Table **8**)  Kinases regulated in human tendinopathyABL2BMPR2CAV2CDK6CSNK1DCSNK1G1DCLK1EML4EPS8FGFR1ILKJAK3KIAA0220KIAA0999MAP3K2MAP4K5MAPK8NAGKPALM2-AKAP2PANK2PAPSS1PDLIM5PFTK1PGAM1PI4K2BPIK3C2APIP4K2APRKAA1PRKD1PTK9RIPK2RIPK5SGMS2SHC1SOCS3SSA2TAOK1TRIM27TTN
Genes (37): ABL2, BMPR2, CAV2, CDK14, CDK6, CSNK1D, CSNK1G1, DCLK1, DSTYK, EML4, EPS8, FGFR1, ILK, JAK3, MAP3K2, MAP4K5, MAPK8, NAGK, PALM2AKAP2, PANK2, PAPSS1, PDLIM5, PGAM1, PI4K2B, PIK3C2A, PIP4K2A, PRKAA1, PRKD1, RIPK2, RO60, SGMS2, SHC1, SOCS3, TAOK1, TRIM27, TTN, TWF1
